Paper: PMC5360958
Gene lists read by software from the paper's tables and supplementary files (Rummagene). Names were converted to human gene symbols, whatever the organism studied; row order is not kept.

Column: BMRI2017-4601959.nxml--Unnamed_0
Caption: for 48 h. The siRNA primer sequences were designed using Invitrogen Block-iT RNAi Designer (**Table 1**)  Primer sequencesSOCS1IL-6TNF-alphaiNOSIFN-gammaIL-4GAPDH
Genes (6): IL6 SOCS1 IL4 GAPDH IFNG TNF
